Paper: PMC7276933
Source: Rummagene, which extracts columns of genes from supplementary tables. Genes are given as human symbols even where the study used another organism, and not in the table's order.

Column: vdaa040_suppl_supplementary_material.docx-4-Housekeeping_Genes
Caption: Blood Samples and Preparation: See **Supplementary Materials and Methods**  Click here for additional data file
Genes (16): PGF, SELPLG, EGF, JAG1, EPO, HGF, PDGFB, HPRT1, KITLG, CXCL8, VEGFA, FGF2, APLN, HMBS, TGFB1, IGF1

Column: vdaa040_suppl_supplementary_material.docx-4-Growth_Factor_Receptors
Caption: Blood Samples and Preparation: See **Supplementary Materials and Methods**  Click here for additional data file
Genes (16): CCR2, CXCR4, KDR, TIE1, ADA2, PDGFRB, PROM1, KIT, CX3CR1, CXCR2, TGFBR2, ACKR3, TEK, EGFR, FLT1, IGF1R

Column: vdaa040_suppl_supplementary_material.docx-4-Deadhesion_Invasion
Caption: Blood Samples and Preparation: See **Supplementary Materials and Methods**  Click here for additional data file
Genes (17): CSF3, DPP4, ITGB2, ITGB3, ITGB1, CXCL12, ITGB5, TNC, MMP14, MMP2, ITGA6, ITGAV, POSTN, CSF2, ITGA4, ITGA5, MMP9
